Gene lists read by software from the paper's tables and supplementary files (Rummagene). Names were converted to human gene symbols, whatever the organism studied; row order is not kept.

Genes (16): POLR2A, POLR2K, POLR2C, RECQL5, SUPT6H, POLR2E, POLR2L, SUPT5H, LEO1, POLR2B, POLR2J, CDC73, POLR2D, POLR2G, SUPT4H1, CTR9
Column: 41594_2025_1586_MOESM10_ESM.xlsx-Extended_Data_Fig_7a-c-Protein1

Genes (17): CDC73, RECQL5, SUPT6H, POLR2E, POLR2A, POLR2F, SUPT5H, POLR2C, POLR2L, POLR2D, SUPT4H1, POLR2J, CTR9, POLR2G, LEO1, POLR2H, POLR2B
Column: 41594_2025_1586_MOESM10_ESM.xlsx-Extended_Data_Fig_7a-c-Protein2; 41594_2025_1586_MOESM10_ESM.xlsx-Extended_Data_Fig_7a-c-Name2

Paper: PMC12440807
